Paper: PMC6639343
Source: Rummagene, which extracts columns of genes from supplementary tables. Genes are given as human symbols even where the study used another organism, and not in the table's order.

Column: 41598_2019_46952_MOESM2_ESM.xlsx-SLC_KO_screen_IAV-WSN_96_hpi-Unnamed_1; 41598_2019_46952_MOESM2_ESM.xlsx-SLC_KO_screen_VSV_GFP_48_hpi-Unnamed_1
Caption: an SLC-focused CRISPR knockout lentiviral library targeting 388 SLC genes with multiple sgRNAs per gene**1**  Table 1
Genes (406): CEP85 CTCF CTNNBL1 DYRK1A FLVCR1 FLVCR2 KANSL1 MED26 MTCH1 MTCH2 NBAS NFYC NIPBL NUP153 PAFAH1B1 RCC1 RHAG RHBG RHCG RPL13A RPTOR SAE1 SLC10A1 SLC10A2 SLC10A3 SLC10A4 SLC10A5 SLC10A6 SLC10A7 SLC11A1 SLC11A2 SLC12A1 SLC12A2 SLC12A3 SLC12A4 SLC12A5 SLC12A6 SLC12A7 SLC12A8 SLC12A9 SLC13A1 SLC13A2 SLC13A3 SLC13A4 SLC13A5 SLC14A1 SLC14A2 SLC15A1 SLC15A2 SLC15A3 SLC15A4 SLC16A1 SLC16A10 SLC16A11 SLC16A12 SLC16A13 SLC16A14 SLC16A2 SLC16A3 SLC16A4 SLC16A5 SLC16A6 SLC16A7 SLC16A8 SLC16A9 SLC17A1 SLC17A2 SLC17A3 SLC17A4 SLC17A5 SLC17A6 SLC17A7 SLC17A8 SLC17A9 SLC18A1 SLC18A2 SLC18A3 SLC18B1 SLC19A1 SLC19A2 SLC19A3 SLC1A1 SLC1A2 SLC1A3 SLC1A4 SLC1A5 SLC1A6 SLC1A7 SLC20A1 SLC20A2 SLC22A1 SLC22A10 SLC22A11 SLC22A12 SLC22A13 SLC22A14 SLC22A15 SLC22A16 SLC22A17 SLC22A2 SLC22A23 SLC22A24 SLC22A25 SLC22A3 SLC22A31 SLC22A4 SLC22A5 SLC22A6 SLC22A7 SLC22A8 SLC22A9 SLC23A1 SLC23A2 SLC23A3 SLC24A1 SLC24A2 SLC24A3 SLC24A4 SLC24A5 SLC25A1 SLC25A10 SLC25A11 SLC25A12 SLC25A13 SLC25A14 SLC25A15 SLC25A16 SLC25A17 SLC25A18 SLC25A19 SLC25A2 SLC25A20 SLC25A21 SLC25A22 SLC25A23 SLC25A24 SLC25A25 SLC25A26 SLC25A27 SLC25A28 SLC25A29 SLC25A3 SLC25A30 SLC25A31 SLC25A32 SLC25A33 SLC25A34 SLC25A35 SLC25A36 SLC25A37 SLC25A38 SLC25A39 SLC25A4 SLC25A40 SLC25A41 SLC25A42 SLC25A43 SLC25A44 SLC25A45 SLC25A46 SLC25A47 SLC25A48 SLC25A5 SLC25A51 SLC25A52 SLC25A53 SLC25A6 SLC26A1 SLC26A11 SLC26A2 SLC26A3 SLC26A4 SLC26A5 SLC26A6 SLC26A7 SLC26A8 SLC26A9 SLC27A1 SLC27A2 SLC27A3 SLC27A4 SLC27A5 SLC27A6 SLC28A1 SLC28A2 SLC28A3 SLC29A1 SLC29A2 SLC29A3 SLC29A4 SLC2A1 SLC2A10 SLC2A11 SLC2A12 SLC2A13 SLC2A14 SLC2A2 SLC2A3 SLC2A4 SLC2A5 SLC2A6 SLC2A7 SLC2A8 SLC2A9 SLC30A1 SLC30A10 SLC30A2 SLC30A3 SLC30A4 SLC30A5 SLC30A6 SLC30A7 SLC30A8 SLC30A9 SLC31A1 SLC31A2 SLC32A1 SLC33A1 SLC34A1 SLC34A2 SLC34A3 SLC35A1 SLC35A2 SLC35A3 SLC35A4 SLC35A5 SLC35B1 SLC35B2 SLC35B3 SLC35B4 SLC35C1 SLC35D1 SLC35D2 SLC35D3 SLC35E1 SLC35E2B SLC35E3 SLC35E4 SLC35F1 SLC35F2 SLC35F3 SLC35F4 SLC35F5 SLC35F6 SLC35G1 SLC35G2 SLC35G3 SLC35G4 SLC35G5 SLC35G6 SLC35H1 SLC36A1 SLC36A2 SLC36A3 SLC36A4 SLC37A1 SLC37A2 SLC37A3 SLC37A4 SLC38A1 SLC38A10 SLC38A11 SLC38A2 SLC38A3 SLC38A4 SLC38A5 SLC38A6 SLC38A7 SLC38A8 SLC38A9 SLC39A1 SLC39A10 SLC39A11 SLC39A12 SLC39A13 SLC39A14 SLC39A2 SLC39A3 SLC39A4 SLC39A5 SLC39A6 SLC39A7 SLC39A8 SLC39A9 SLC3A1 SLC3A2 SLC40A1 SLC41A1 SLC41A2 SLC41A3 SLC43A1 SLC43A2 SLC43A3 SLC44A1 SLC44A2 SLC44A3 SLC44A4 SLC44A5 SLC45A1 SLC45A2 SLC45A3 SLC45A4 SLC46A1 SLC46A2 SLC46A3 SLC47A1 SLC47A2 SLC48A1 SLC49A3 SLC49A4 SLC4A10 SLC4A11 SLC4A2 SLC4A3 SLC4A4 SLC4A5 SLC4A7 SLC4A8 SLC4A9 SLC50A1 SLC51A SLC51B SLC52A1 SLC52A2 SLC52A3 SLC5A1 SLC5A10 SLC5A11 SLC5A12 SLC5A2 SLC5A3 SLC5A4 SLC5A5 SLC5A6 SLC5A7 SLC5A8 SLC5A9 SLC67A1 SLC6A1 SLC6A11 SLC6A12 SLC6A13 SLC6A14 SLC6A15 SLC6A16 SLC6A17 SLC6A18 SLC6A19 SLC6A2 SLC6A20 SLC6A3 SLC6A4 SLC6A5 SLC6A6 SLC6A7 SLC6A8 SLC6A9 SLC7A1 SLC7A10 SLC7A11 SLC7A13 SLC7A14 SLC7A2 SLC7A3 SLC7A4 SLC7A5 SLC7A6 SLC7A7 SLC7A8 SLC7A9 SLC8A1 SLC8A2 SLC8A3 SLC8B1 SLC9A1 SLC9A2 SLC9A3 SLC9A4 SLC9A5 SLC9A6 SLC9A7 SLC9A8 SLC9A9 SLC9B1 SLC9B2 SLC9C1 SLC9C2 SLCO1A2 SLCO1B1 SLCO1B3 SLCO1C1 SLCO2A1 SLCO2B1 SLCO3A1 SLCO4A1 SLCO4C1 SLCO5A1 SLCO6A1 SRBD1 U2AF2 UCP1 UCP2 UCP3 URI1 VMP1 VPS13D
